Paper: PMC13686462
Gene lists read by software from the paper's tables and supplementary files (Rummagene). Names were converted to human gene symbols, whatever the organism studied; row order is not kept.

Column: pone.0359578.s010.xlsx-S2_Table-Unnamed_1
Genes (5): GAPDH, IL1B, IL6, S100A8, TNF

Column: pone.0359578.s014.xlsx-S6B_Primary_pseudobulk-S6_Table_Donor-level_pseudo-bulk_threshold_focus-gene_cell-count_and_transcription-factor_activity_results
Genes (21): ARG1, CD74, CIITA, CTSS, ELANE, FCN1, HLA-DPA1, HLA-DPB1, HLA-DRA, HLA-DRB1, IL1B, IL1R2, LILRB1, LILRB3, MPO, NFKBIA, RETN, S100A12, S100A8, S100A9, SOCS3

Column: pone.0359578.s014.xlsx-S6C_TF_activity-S6_Table_Donor-level_pseudo-bulk_threshold_focus-gene_cell-count_and_transcription-factor_activity_results
Genes (6): CEBPB, FOS, JUN, NFKB1, RELA, STAT3
